Source: Rummagene, which extracts columns of genes from supplementary tables. Genes are given as human symbols even where the study used another organism, and not in the table's order.

Genes (108): SNTB1 DDAH1 PANX2 LMBR1 SLC34A3 NFE2L3 GDF15 STT3B SNX18 NUP155 UGT1A1 TMED8 MUC5AC CEACAM6 PSCA HECA SESN3 FGFBP1 MAP3K2 C11orf68 FOXN2 RANBP6 ITGA2 EGFR RLIM SLC44A1 NUDT4 PREPL MISP ACKR5 GPX2 SOCS5 CEBPD MARCKS CHRNA5 TRIM31 LPGAT1 SLC12A2 KLHL11 ANLN TTLL10 BAMBI EMB IER3 LSM11 MAP1B SLK DUSP1 FTL SLC30A1 VAMP3 PPP1R15A FAR2 RFX7 MAL2 ALDH3A1 AKAP11 GFOD1 CYP4F12 IER2 GCLM EGR1 OSBPL8 ENC1 MAML2 UHMK1 IHH PHLDA2 TEDC2 HNRNPLL HEPHL1 CAB39 IFI30 SCRN2 CCDC22 PIR AVPI1 EPHX4 ITCH AHR ENKD1 AFF4 B3GALT6 SPOCD1 DAPK3 FRK ALPP EBPL PSIP1 WNT7B NEK7 LRRC8B RNF128 ZNF428 CYP1A1 FXYD3 EXPH5 MBNL1 IFI6 FOS OTUD1 JUN ADGRG6 POTEF SGPP1 TMEM238 S100A6 FOSL1
Column: IPHB_A_1493610_SM6540.docx-0-C1_vs_T1
Caption: Revised_supplementary_tables.docx

Genes (19): UGT1A4 AHR UGT1A1 ITCH FOS IER2 JUN EGFR ALPP UGT1A9 WNT7B CEBPD EGR1 FOSL1 IFI6 ALPG UGT1A5 CYP1A1 SLK
Column: IPHB_A_1493610_SM6540.docx-1-Node_1
Caption: Revised_supplementary_tables.docx

Genes (18): FTL UGT1A4 UGT1A7 ALDH3A1 PPP1R15A IHH AHR MBNL1 EGR1 UGT1A10 IER2 JUN DUSP1 CAB39 UGT1A5 FOS SNX18 EGFR
Column: IPHB_A_1493610_SM6540.docx-1-Node_2
Caption: Revised_supplementary_tables.docx

Genes (22): BAMBI UGT1A8 UGT1A7 DUSP1 HECA JUN UGT1A6 IER2 IHH FTL TRIM31 CEBPD CYP1A1 MUC5B UGT1A3 ITCH FOS SOCS5 ALPP ANLN UGT1A10 EGR1
Column: IPHB_A_1493610_SM6540.docx-1-Node_1_1
Caption: Revised_supplementary_tables.docx

Genes (18): UGT1A1 S100A6 ALDH3A1 AHR CYP1A1 DUSP1 UGT1A9 ADGRG6 NUP155 ALPG EGR1 UGT1A8 UGT1A6 PPP1R15A EGFR IER2 GDF15 FOSL1
Column: IPHB_A_1493610_SM6540.docx-1-Node_2_1
Caption: Revised_supplementary_tables.docx

Genes (18): ALDH3A1 PHLDA2 JUN DUSP1 MBNL1 CAB39 ADGRG6 IER3 EGR1 ENKD1 HECA NUDT4 EPHX4 TEDC2 AHR ITCH MAP1B MARCKS
Column: IPHB_A_1493610_SM6540.docx-2-DEGs; IPHB_A_1493610_SM6540.docx-2-DEGs_1
Caption: Revised_supplementary_tables.docx

Genes (18): PSIP1 SLC12A2 GCLM PREPL PPP1R15A ITGA2 SLK HECA GFOD1 UHMK1 STT3B TMEM238 WNT7B DDAH1 C11orf68 EGR1 ZNF428 RNF128
Column: IPHB_A_1493610_SM6540.docx-2-DEGs_2; IPHB_A_1493610_SM6540.docx-2-DEGs_3
Caption: Revised_supplementary_tables.docx

Paper: PMC6171422
